Paper: PMC11992075
Gene lists read by software from the paper's tables and supplementary files (Rummagene). Names were converted to human gene symbols, whatever the organism studied; row order is not kept.

Column: 41419_2025_Article_7610.nxml-Table_1-Gene_symbol
Genes (9): STAT1 CD163 IL10 IL4 STAT3 NOS2 GAPDH MRC1 STAT6
